Paper: PMC12003766
Source: Rummagene, which extracts columns of genes from supplementary tables. Genes are given as human symbols even where the study used another organism, and not in the table's order.

Column: 41598_2025_96925_MOESM1_ESM.docx-0-Patient_Count
Genes (10): PCDHGA11, ATP7B, VPS35L, XAF1, RIOK1, PPARGC1B, EPHA8, NPHP1, ANKS1B, PPM1M
